Paper: PMC11403617
Source: Rummagene, which extracts columns of genes from supplementary tables. Genes are given as human symbols even where the study used another organism, and not in the table's order.

Column: jm4c00803_si_001.pdf-0-S2
Genes (6): RPS25, RPS17, RPS15, RPS5, RPS21, RPS13
